Paper: PMC7914022 (part 2 of 2)
Gene lists read by software from the paper's tables and supplementary files (Rummagene). Names were converted to human gene symbols, whatever the organism studied; row order is not kept.

Column: mmc1.xlsx-Supp_Table_S2A-S2B-Unnamed_21
Caption: Supplementary Table _Revised.xlsx
Genes (156): ABHD8, AFG2A, AGBL4, AHNAK2, ANKRD17, APOOL, ARL14, ASXL2, AZIN1, BMP2, BZW2, C5AR2, C5orf15, C5orf46, CALM2, CCDC47, CCNB1, CCND2, CCT3, CD226, CD36, CD47, CDC50A, CFL1, CLDN23, CMIP, COL7A1, CORO2A, CRTAP, CYB561D1, CYB5A, DGCR2, DMXL2, DNAH1, DSCAM, EGFLAM, EIF4E, EIF4H, EMC1, EMSY, FAM47E, GAD2, GARIN1A, GGCX, GID4, GRAMD1C, GTF3C2, GTPBP10, GUF1, HAMP, HCAR1, HDAC2, HDHD2, ISLR2, KLF11, KLF5, KLRK1, KMT2D, KPNA4, LENG8, LGALSL, LIN52, LITAF, LNPEP, LPP, MON1B, MT-ATP6, MT-CO1, MT-ND1, MT-ND2, MT-ND3, MT-ND4, MT-ND5, MTUS1, MUC4, MYCBPAP, MYH11, NACA, NIBAN1, NICN1, NPFFR1, NTM, NUDCD3, NUSAP1, PALLD, PCGF6, PDHB, PIP4K2B, PITPNA, PLCG2, PLCL1, PLD1, PLD5, PLEKHM2, PLXNA3, PPIG, PRR12, PRRC2A, PRRC2C, PRRT1, PRXL2A, R3HDM2, RCC2, RFFL, RPL11, RPP30, RXRB, SACM1L, SANBR, SCD, SEC62, SEMA3E, SENP5, SERAC1, SETX, SFXN2, SHPRH, SLAIN2, SLC16A7, SLC26A6, SLC29A1, SLC5A3, SLC7A1, SLTM, SMAD5, SMARCA4, STARD7, SULT4A1, SYAP1, SYN1, TANC1, TBL1XR1, TFG, TGFB1, THRA, TMEM106B, TMEM116, TTLL12, UBE2R2, USP36, USP9X, UTF1, VPS13A, VPS52, WDR13, WNK1, WWC2, ZC3HAV1, ZDHHC21, ZIC5, ZNF292, ZNF354B, ZNF436, ZNF510, ZNF623, ZNF793

Column: mmc1.xlsx-Supp_Table_S2A-S2B-Unnamed_27
Caption: Supplementary Table _Revised.xlsx
Genes (39): BUD13, CELF4, CSTF2, CSTF2T, DDX3X, EIF3D, ELAVL2, FBL, FBXO6, FUS, GRWD1, HNRNPA1, HNRNPF, HNRNPK, HNRNPU, IGF2BP3, LARP4, LSM11, MBNL2, MOV10, NCBP2, NKRF, PPIG, RASL11B, RBM10, RBM15, RBM6, RBMX, SPPL3, SRSF1, SUGP2, TAF15, TIA1, TP53, U2AF1, U2AF2, UCHL5, UPF1, WDR33

Column: mmc1.xlsx-Supp_Table_S3B-S3D-Supplementary_Table_SXT3B_Association_viral_replication_related_Pathways_taken_from_Supplimentary_Table_SXT3A; mmc1.xlsx-Supp_Table_S3B-S3D-Unnamed_6
Caption: Supplementary Table _Revised.xlsx
Genes (111): AAAS, ACTG1, AKT1, AP1G1, AP1S1, AP2A1, AP2A2, AP2S1, BANF1, BCL2, CALR, CANX, CASP3, CASP8, CDK9, CKM, CPSF4, EIF4E, EIF4G1, ELL, ELOC, ERCC2, FAS, FAU, FBL, GPT, GRSF1, GTF2A1, KPNB1, LIG1, LMNB2, MAP2K2, MDM2, NCBP2, NPM1, NUCLEOLIN, NUP160, NUP188, NUP62, PABPN1, PACS1, PAK2, PDPK1, PIK3CA, POLR2A, POLR2E, POLR2H, POLR2I, POLR2J, POM121, PPP2R1A, PSEN1, PSMA7, PSMB10, PSMB4, PSMB5, PSMC3, PSMC5, PSMD12, PSMD4, PSMD7, PSME1, PSME2, PTK2, RAE1, RBM8A, RCC1, RELA, RNMT, RNPS1, RPL11, RPL12, RPL13, RPL13A, RPL18, RPL23A, RPL30, RPL35, RPL41, RPL7A, RPL8, RPS11, RPS14, RPS16, RPS2, RPS21, RPS24, RPS25, RPS27, RPS3, RPS5, RPS9, SMG5, SMG7, SMG8, SMG9, SP1, SPTAN1, SUPT4H1, TAF1, TAF6, TGFB1, TIA1, TIAL1, TRAF2, UBB, UBC, UPF1, VPS28, XIAP, XRCC6

Column: mmc1.xlsx-Supp_Table_S3B-S3D-Supplementary_Table_SXT3C_Association_of_interleukin_interferon_related_Pathways_taken_from_Supplimentary_Table_SXT3A; mmc1.xlsx-Supp_Table_S3B-S3D-Unnamed_17
Caption: Supplementary Table _Revised.xlsx
Genes (288): AAAS, ABHD8, ACTB, ADAM8, ADAR, ADCY1, ADCY4, ADCY6, AGO2, AHNAK, AKT1, ANG, ANXA9, APBB2, ARHGAP45, ARHGDIA, ARRB1, ATF4, ATF5, B4GALT5, BAD, BBC3, BCAR1, BCL2, BCL2L1, BCL3, BGLAP, BLVRB, BMP2, BOP1, BRD3, CASP3, CCNB1, CCND1, CCND2, CD27, CD58, CD68, CDC25B, CDK18, CDK2, CDK9, CDKN2D, CEBPB, CIC, CLCF1, CLIC3, CLTB, COL1A1, CRIP1, CSH1, CSK, CSNK2A1, CTNNA1, CTSD, CTSH, CTSK, CTSW, CTSZ, CUL4B, CXCR5, CYB5A, DDX42, DKC1, DOCK8, DPM2, E2F4, EEF1A2, EFNA1, EHD1, EIF4A1, EIF4E, EIF4G1, EIF4G2, ELAVL2, ELOC, EMP3, EPHA4, EPOR, ERBB3, ERF, ESYT1, ETS2, EVL, EZH2, FAS, FASTK, FLT3LG, FMNL1, FOS, FOSL1, FOSL2, FOXO1, FOXP3, GAD2, GAS6, GATA3, GH1, GH2, GNB2, GNB5, GNG13, GNG3, GNGT2, GPX4, GRB2, GRK2, GRK5, GRK6, GSK3A, GSK3B, GTF2A1, GTF2I, H2AC18, H2BC21, H2BC5, H4C4, HAS1, HIF1A, HLTF, HMGB1, HNRNPAB, HRAS, HSF4, HSP90AB1, HSPB1, IER2, IL11, IL27RA, INPPL1, IRF3, IRF9, IRS1, ISG20, ITGA3, ITGB7, JUNB, KARS1, KDM6B, KIF22, KLF11, KLK6, KLRK1, KPNA2, KPNA4, KPNB1, LAMA5, LARP4, LDLR, LEPR, LFNG, LITAF, LTB4R, LTBR, LY6E, MAL, MAP2K2, MAP3K11, MAP3K3, MAPK15, MAPK7, MAST3, MCL1, MCM7, MED16, MMP16, MNT, MUC1, MYC, NFATC3, NFE2L2, NGFR, NHERF1, NINJ1, NKG7, NOLC1, NOP16, NR2F2, NRAS, NTF4, NUP160, NUP188, NUP62, P2RY2, PA2G4, PBXIP1, PDPK1, PELI3, PFKFB3, PIAS3, PIK3CA, PIK3R2, PLCB3, PLCG1, PLK2, PML, POLR2A, POM121, PPP2R5D, PPP3CB, PRKCA, PRMT5, PRRC2A, PRRC2B, PSMB4, PSTPIP1, PTK2, PTPN18, PTPN23, PTPN6, PTPN7, PTPN9, PTPRE, PTPRF, PTPRN2, PXN, PYCARD, RAE1, RASGRP2, RBM38, REL, RELA, RELT, RGS10, RGS16, RGS19, RGS3, RPS6KB2, RRBP1, RUFY1, S100A11, SCRIB, SERPINE1, SHC1, SLC17A7, SLC7A1, SLC7A5, SMAD3, SMAD5, SMARCA4, SMARCC2, SMARCD1, SMARCD3, SP1, SPINT2, SQSTM1, STAT1, STAT6, STIP1, SULF1, SYNGR3, TAF1, TAPBPL, TAX1BP3, TBX21, TECR, TGFB1, TIA1, TIAL1, TM7SF2, TNFRSF10B, TNFRSF12A, TNFRSF25, TNFRSF6B, TPI1, TRA2A, TRIM25, TXNIP, UBB, UBC, UBE2D3, UBE2G2, UBE2I, UBE2J2, UBE2M, UBE2R2, UBE2S, UBE2V1, UBE2Z, UCP2, VEGFB, VEZF1, VPS13A, XBP1, YPEL1, YWHAZ, ZBTB7A, ZFP36

Column: mmc1.xlsx-Supp_Table_S3B-S3D-Supplementary_Table_SXT3D_Association_of_immune_cell_functions_related_Pathways_taken_from_Supplimentary_Table_SXT3A; mmc1.xlsx-Supp_Table_S3B-S3D-Unnamed_26
Caption: Supplementary Table _Revised.xlsx
Genes (239): AAAS, ACTB, ACTG1, ACTN4, ACTR1B, ADAR, ADCY1, AFDN, AGER, AKT1, AKT1S1, ALDOA, ANAPC2, AP1G1, AP1S1, AP2A1, AP2A2, AP2S1, ARAF, ARAP1, ARHGAP4, ARHGAP5, ARPC1A, ARPC1B, ARPC4, ARPC5L, ARRB1, ASB6, ATP2A1, ATP2B4, BAD, BCAR1, BCL2, BCL2L1, BRPF3, C2, C4A, C8G, CALM1, CALM2, CALR, CANX, CASP3, CASP8, CD160, CD226, CD36, CD63, CD79A, CD79B, CDC20, CDK4, CFB, CFD, CFL1, CLDN15, CLDN23, CLDN3, CLDN4, CLDN6, CLDN7, COL1A1, CSH1, CSK, CSNK2A1, CTNNA1, CTSD, CTSH, CTSK, CUL7, CYBA, DBNL, DCTN2, DGKZ, DNM1, DNM2, DPF2, DYNLL2, EIF4A1, EIF4E, EIF4G1, EIF4G2, ELOC, EVL, FAS, FBXO6, FOS, FOSL1, FOXO1, FZR1, GAN, GAS6, GH1, GH2, GNB2, GNB5, GNG13, GNG3, GNGT2, GP1BA, GRB2, GSK3A, GSK3B, GTF2I, HMGB1, HRAS, HSP90AB1, HUWE1, ICAM2, ICAM3, INPPL1, IRF3, IRF9, IRS1, ISG20, ITGAL, ITGB7, JUNB, KIF22, KLC2, KLC3, KLF11, KLRK1, KPNA2, KPNA4, KPNB1, LAT2, LNPEP, LRRC41, LRSAM1, MAP2K2, MAP3K3, MAPK15, MAPK7, MDM2, MGRN1, MRC2, MYC, MYL11, MYL5, NECTIN2, NFATC2, NFATC3, NFATC4, NRAS, NUP160, NUP188, NUP62, PAK2, PAK4, PCBP2, PDPK1, PELI3, PFN1, PIK3CA, PIK3R2, PILRA, PILRB, PIP5K1A, PLCG1, PLCG2, PLD1, PML, POM121, PPP2R1A, PPP2R5D, PPP3CB, PRKAR1A, PRKAR1B, PRKCA, PSMA7, PSMB10, PSMB4, PSMB5, PSMC3, PSMC5, PSMD12, PSMD4, PSMD7, PSME1, PSME2, PSTPIP1, PTK2, PTPN18, PTPN6, PTPN7, PXN, PYCARD, RAE1, RASGRP2, RASGRP4, REL, RELA, RFX5, RFXANK, RNF41, RPS6KB2, SAE1, SERPINE1, SERPINF2, SH2B1, SHC1, SIGIRR, SIPA1, SLC8A2, SMURF1, SMURF2, SPSB2, SPTBN2, SQSTM1, STAT1, STUB1, TGFB1, THPO, TLN1, TNFRSF10B, TRAF2, TRIM11, TRIM25, TRIM32, TXNIP, UBB, UBC, UBE2D3, UBE2G2, UBE2J2, UBE2M, UBE2R2, UBE2S, UBE2V1, UBE2Z, UBE3C, UNC93B1, VEGFB, WWP1, XIAP, YWHAZ, ZBP1, ZBTB7A

Column: mmc1.xlsx-Supp_Table_S3B-S3D-Unique_Gene
Caption: Supplementary Table _Revised.xlsx
Genes (473): AAAS, ABHD8, ACTB, ACTG1, ACTN4, ACTR1B, ADAM8, ADAR, ADCY1, ADCY4, ADCY6, AFDN, AGER, AGO2, AHNAK, AKT1, AKT1S1, ALDOA, ANAPC2, ANG, ANXA9, AP1G1, AP1S1, AP2A1, AP2A2, AP2S1, APBB2, ARAF, ARAP1, ARHGAP4, ARHGAP45, ARHGAP5, ARHGDIA, ARPC1A, ARPC1B, ARPC4, ARPC5L, ARRB1, ASB6, ATF4, ATF5, ATP2A1, ATP2B4, B4GALT5, BAD, BANF1, BBC3, BCAR1, BCL2, BCL2L1, BCL3, BGLAP, BLVRB, BMP2, BOP1, BRD3, BRPF3, C2, C4A, C8G, CALM1, CALM2, CALR, CANX, CASP3, CASP8, CCNB1, CCND1, CCND2, CD160, CD226, CD27, CD36, CD58, CD63, CD68, CD79A, CD79B, CDC20, CDC25B, CDK18, CDK2, CDK4, CDK9, CDKN2D, CEBPB, CFB, CFD, CFL1, CIC, CKM, CLCF1, CLDN15, CLDN23, CLDN3, CLDN4, CLDN6, CLDN7, CLIC3, CLTB, COL1A1, CPSF4, CRIP1, CSH1, CSK, CSNK2A1, CTNNA1, CTSD, CTSH, CTSK, CTSW, CTSZ, CUL4B, CUL7, CXCR5, CYB5A, CYBA, DBNL, DCTN2, DDX42, DGKZ, DKC1, DNM1, DNM2, DOCK8, DPF2, DPM2, DYNLL2, E2F4, EEF1A2, EFNA1, EHD1, EIF4A1, EIF4E, EIF4G1, EIF4G2, ELAVL2, ELL, ELOC, EMP3, EPHA4, EPOR, ERBB3, ERCC2, ERF, ESYT1, ETS2, EVL, EZH2, FAS, FASTK, FAU, FBL, FBXO6, FLT3LG, FMNL1, FOS, FOSL1, FOSL2, FOXO1, FOXP3, FZR1, GAD2, GAN, GAS6, GATA3, GH1, GH2, GNB2, GNB5, GNG13, GNG3, GNGT2, GP1BA, GPT, GPX4, GRB2, GRK2, GRK5, GRK6, GRSF1, GSK3A, GSK3B, GTF2A1, GTF2I, H2AC18, H2BC21, H2BC5, H4C4, HAS1, HIF1A, HLTF, HMGB1, HNRNPAB, HRAS, HSF4, HSP90AB1, HSPB1, HUWE1, ICAM2, ICAM3, IER2, IL11, IL27RA, INPPL1, IRF3, IRF9, IRS1, ISG20, ITGA3, ITGAL, ITGB7, JUNB, KARS1, KDM6B, KIF22, KLC2, KLC3, KLF11, KLK6, KLRK1, KPNA2, KPNA4, KPNB1, LAMA5, LARP4, LAT2, LDLR, LEPR, LFNG, LIG1, LITAF, LMNB2, LNPEP, LRRC41, LRSAM1, LTB4R, LTBR, LY6E, MAL, MAP2K2, MAP3K11, MAP3K3, MAPK15, MAPK7, MAST3, MCL1, MCM7, MDM2, MED16, MGRN1, MMP16, MNT, MRC2, MUC1, MYC, MYL11, MYL5, NCBP2, NECTIN2, NFATC2, NFATC3, NFATC4, NFE2L2, NGFR, NHERF1, NINJ1, NKG7, NOLC1, NOP16, NPM1, NR2F2, NRAS, NTF4, NUCLEOLIN, NUP160, NUP188, NUP62, P2RY2, PA2G4, PABPN1, PACS1, PAK2, PAK4, PBXIP1, PCBP2, PDPK1, PELI3, PFKFB3, PFN1, PIAS3, PIK3CA, PIK3R2, PILRA, PILRB, PIP5K1A, PLCB3, PLCG1, PLCG2, PLD1, PLK2, PML, POLR2A, POLR2E, POLR2H, POLR2I, POLR2J, POM121, PPP2R1A, PPP2R5D, PPP3CB, PRKAR1A, PRKAR1B, PRKCA, PRMT5, PRRC2A, PRRC2B, PSEN1, PSMA7, PSMB10, PSMB4, PSMB5, PSMC3, PSMC5, PSMD12, PSMD4, PSMD7, PSME1, PSME2, PSTPIP1, PTK2, PTPN18, PTPN23, PTPN6, PTPN7, PTPN9, PTPRE, PTPRF, PTPRN2, PXN, PYCARD, RAE1, RASGRP2, RASGRP4, RBM38, RBM8A, RCC1, REL, RELA, RELT, RFX5, RFXANK, RGS10, RGS16, RGS19, RGS3, RNF41, RNMT, RNPS1, RPL11, RPL12, RPL13, RPL13A, RPL18, RPL23A, RPL30, RPL35, RPL41, RPL7A, RPL8, RPS11, RPS14, RPS16, RPS2, RPS21, RPS24, RPS25, RPS27, RPS3, RPS5, RPS6KB2, RPS9, RRBP1, RUFY1, S100A11, SAE1, SCRIB, SERPINE1, SERPINF2, SH2B1, SHC1, SIGIRR, SIPA1, SLC17A7, SLC7A1, SLC7A5, SLC8A2, SMAD3, SMAD5, SMARCA4, SMARCC2, SMARCD1, SMARCD3, SMG5, SMG7, SMG8, SMG9, SMURF1, SMURF2, SP1, SPINT2, SPSB2, SPTAN1, SPTBN2, SQSTM1, STAT1, STAT6, STIP1, STUB1, SULF1, SUPT4H1, SYNGR3, TAF1, TAF6, TAPBPL, TAX1BP3, TBX21, TECR, TGFB1, THPO, TIA1, TIAL1, TLN1, TM7SF2, TNFRSF10B, TNFRSF12A, TNFRSF25, TNFRSF6B, TPI1, TRA2A, TRAF2, TRIM11, TRIM25, TRIM32, TXNIP, UBB, UBC, UBE2D3, UBE2G2, UBE2I, UBE2J2, UBE2M, UBE2R2, UBE2S, UBE2V1, UBE2Z, UBE3C, UCP2, UNC93B1, UPF1, VEGFB, VEZF1, VPS13A, VPS28, WWP1, XBP1, XIAP, XRCC6, YPEL1, YWHAZ, ZBP1, ZBTB7A, ZFP36

Column: mmc2.docx-2-TF
Caption: Supplementary Text_Revised.docx
Genes (14): IRF1, IRF2, IRF3, IRF4, IRF5, IRF8, IRF9, MYC, STAT1, STAT2, STAT3, STAT4, STAT5A, STAT6
